Paper: PMC13385367
Gene lists read by software from the paper's tables and supplementary files (Rummagene). Names were converted to human gene symbols, whatever the organism studied; row order is not kept.

Column: 41467_2026_72957_MOESM3_ESM.xlsx-SD_4-Unnamed_2
Genes (1122): A1BG, AAGAB, AAMDC, ABO, ACAA1, ACADSB, ACE, ACHE, ACOT13, ACP5, ACP6, ACTN2, ACVRL1, ACY1, ACYP1, ADA2, ADAM23, ADAMTS13, ADAMTSL2, ADGRD1, ADGRE2, ADGRE5, ADGRG1, ADH1B, ADH4, ADM, AFAP1L2, AFM, AGER, AGR3, AGRP, AGXT, AHSA1, AHSG, AIF1L, AIFM1, AK1, AK2, AKR1B1, AKT1S1, AKT2, ALCAM, ALDH1A1, ALDH2, ALPG, ALPI, ALPP, AMBP, AMIGO2, ANG, ANGPT1, ANGPT2, ANGPTL1, ANGPTL3, ANXA11, ANXA2, ANXA4, AOC3, AP1G2, APBB1IP, APCS, APEX1, APLP1, APOA4, APOD, APOF, APOL1, APOM, APP, APRT, ARB2A, ARF6, ARFIP1, ARHGAP1, ARHGAP25, ARHGAP45, ARHGEF1, ART3, ASAH2, ASGR1, ASPN, ASPSCR1, ATE1, ATG4A, ATOX1, ATP5IF1, ATRN, ATXN3, B2M, B4GALT1, BAG6, BCAM, BCAN, BCHE, BDNF, BIN2, BLVRA, BLVRB, BMPER, BOC, BPI, BPIFA2, BPIFB1, BST1, BTD, BTN3A2, C1RL, C1S, C1orf116, C1orf56, C2, C3, C7, C9, CA1, CA13, CA3, CA6, CACNB3, CACYBP, CALCB, CAPG, CAPS, CARHSP1, CASP3, CAT, CBLIF, CBLN2, CBLN4, CCDC134, CCDC80, CCK, CCL11, CCL14, CCL15, CCL16, CCL17, CCL18, CCL19, CCL21, CCL22, CCL23, CCL25, CCL28, CCL5, CCL7, CCL8, CCN2, CCN5, CD109, CD14, CD163, CD177, CD226, CD248, CD28, CD2AP, CD300A, CD300C, CD300LG, CD33, CD40LG, CD46, CD48, CD55, CD59, CD5L, CD69, CD72, CD84, CD86, CD8A, CD93, CDC37, CDC42BPB, CDCP1, CDH17, CDH5, CDKN1A, CDKN2D, CDNF, CDON, CEACAM8, CELA2A, CES1, CETN3, CFAP36, CFB, CFD, CFH, CFHR2, CFHR4, CFHR5, CFI, CFP, CHAC2, CHAD, CHCHD10, CHGA, CHGB, CHI3L1, CHIT1, CHL1, CHMP1A, CHMP6, CHRDL1, CHRDL2, CIRBP, CLEC11A, CLEC1B, CLEC4C, CLMP, CLPP, CLPS, CLSTN2, CLTA, CLUL1, CLYBL, CMIP, CNDP1, CNN2, CNP, CNPY4, CNRIP1, CNTN1, CNTN2, CNTN3, CNTN4, CNTN5, CNTNAP2, COCH, COL15A1, COL18A1, COL1A1, COL2A1, COL3A1, COL6A3, COL9A1, COLEC11, COMMD9, COMP, CPA1, CPA4, CPB1, CPB2, CPM, CPN2, CPXM1, CR1, CR2, CRADD, CREG1, CRHBP, CRISP2, CRKL, CRTAC1, CRTAM, CRYBB1, CSF1, CSF1R, CSF2RA, CSF2RB, CSRP3, CST1, CST3, CST5, CST6, CST7, CSTB, CTHRC1, CTRB1, CTSA, CTSB, CTSC, CTSD, CTSE, CTSF, CTSH, CTSO, CTSS, CTSV, CTSZ, CXCL1, CXCL10, CXCL11, CXCL13, CXCL16, CXCL3, CXCL6, CXCL8, CXCL9, CYB5R2, CYLD, DAB2, DAPK2, DAPP1, DARS1, DBI, DBNL, DCPS, DCTD, DCTPP1, DCXR, DDAH1, DDHD2, DDI2, DDR1, DDX19B, DECR1, DEFA1, DEFB1, DENR, DKK1, DKK3, DKK4, DLG4, DLK1, DLL1, DNAJA2, DNAJB1, DNAJB2, DNAJB4, DNAJC17, DNER, DNM1, DNPH1, DOK1, DOK2, DPEP1, DPP7, DPT, DPY30, DSC2, DSCAM, DSG2, DTD1, DTX3L, DTYMK, DUSP3, DUT, EBAG9, ECM1, EDA2R, EDAR, EDIL3, EEF1D, EFEMP1, EFHD2, EFNA1, EFNA4, EGF, EGFL6, EGFLAM, EGFR, EGLN1, EHD3, EHD4, EIF2S2, EIF3G, EIF4B, EIF4E, EIF4G1, EIF4H, EIF5, ELAC1, ELANE, ENG, ENO1, ENO2, ENPP2, ENPP5, ENPP7, ENSA, ENTPD5, EPHA1, EPHA2, EPHA4, EPHB4, EPHB6, EPO, EPS8L2, ERBB3, ERP29, ESAM, ESM1, F10, F11, F11R, F7, F9, FABP1, FABP2, FABP3, FABP4, FAF2, FAM20A, FAM221A, FAM3B, FAM3D, FAP, FAS, FBLN7, FBP1, FCER2, FCGR2A, FCGR2B, FCN1, FCN2, FCRL1, FCRL3, FCRLB, FETUB, FGF19, FGFBP1, FGFBP3, FGG, FGL1, FHIT, FIS1, FKBP14, FKBP1B, FKBP4, FKBP5, FLI1, FLT4, FMR1, FNBP1, FOLR2, FOLR3, FOXO3, FRZB, FSTL3, FTCD, FTO, FUCA1, FUT8, FXN, GAB1, GAPDH, GAS6, GBP1, GCG, GCHFR, GCLM, GDF15, GDF2, GFER, GFRA2, GFRAL, GGA3, GGCT, GGH, GHR, GHRL, GIPC2, GLO1, GLRX2, GM2A, GMFG, GMPR, GMPR2, GNLY, GP1BA, GP1BB, GP5, GP6, GPC1, GPC5, GPD1, GPI, GPNMB, GPR37, GPX1, GRHPR, GRIPAP1, GRN, GRPEL1, GSN, GSR, GSTA1, GUSB, GZMA, HABP2, HAGH, HAO1, HARS1, HAVCR1, HAVCR2, HBEGF, HBZ, HCLS1, HDAC6, HDGF, HEXIM1, HGF, HGFAC, HGS, HJV, HMBS, HMGCL, HMOX1, HNRNPK, HOMER2, HPGDS, HPSE, HRG, HS6ST1, HSD11B1, HSDL2, HSPB1, HSPB6, HTRA2, HYAL1, HYOU1, ICAM4, ICAM5, IDUA, IFNLR1, IGBP1, IGDCC4, IGF2R, IGFBP1, IGFBP2, IGFBP3, IGFBP4, IGFBP6, IGFBP7, IGSF3, IKBKG, IL12B, IL15RA, IL16, IL17RA, IL17RB, IL18BP, IL18R1, IL1R1, IL1R2, IL1RAP, IL1RN, IL22, IL33R, IL36R, IL3RA, IL5RA, IL6R, IL6ST, IL7, IMPACT, INHBB, INHBC, INPP4B, INPP5D, INSL5, IRAK4, IRF3, ISLR2, IST1, ITGB1BP2, ITIH1, ITIH3, ITIH4, ITPA, JAM2, JAM3, JPT2, JTB, KDR, KIAA1143, KIRREL2, KIT, KITLG, KLHL41, KLK10, KLK11, KLK13, KLK14, KLK8, KLKB1, KRT5, L1CAM, L3HYPDH, LACTB2, LAG3, LAP3, LBP, LCN2, LDLRAP1, LECT2, LEFTY2, LEP, LEPR, LGALS3, LGALS3BP, LGALS9, LGMN, LHB, LILRA2, LILRA3, LILRA5, LILRA6, LILRB5, LIMD1, LMNB2, LONP1, LPO, LRIG1, LRP11, LRPAP1, LSP1, LTA4H, LTF, LTK, LUM, LY75, LY9, LYN, LYPD3, LYVE1, LZTFL1, MAN1A2, MAN2B2, MANF, MANSC1, MANSC4, MAP2K1, MAP2K6, MAP4K5, MAPK9, MAPKAPK2, MARCO, MATN2, MATN3, MAX, MBL2, MCAM, MCF2L, MDGA1, MDH1, MDK, MEP1A, MESD, MET, METAP2, MFAP4, MFGE8, MGAT2, MGMT, MIA, MICAL1, MIF, MITD1, MKNK1, MLN, MMAB, MMP1, MMP10, MMP12, MMP13, MMP7, MMP8, MMP9, MNDA, MPIG6B, MPO, MPP7, MPST, MRC1, MRI1, MRRF, MSMB, MSMP, MSR1, MST1, MSTN, MTHFD1, MTHFD2, MTHFSD, MTIF3, MTSS2, MUC16, MYBPC1, MYBPC2, MYDGF, MYL3, MYOC, MYOM2, MYOM3, MZB1, NAA10, NAA80, NAAA, NADK, NAGK, NANS, NAP1L4, NARS1, NBL1, NCAM1, NCAM2, NCAN, NCK2, NCKIPSD, NCR1, NDUFAF2, NECAP2, NECTIN2, NEK7, NELL1, NFASC, NFKB1, NFU1, NHEJ1, NID1, NID2, NIT2, NMI, NMT1, NOG, NOTCH2, NOTCH3, NPDC1, NPL, NPM1, NPPB, NPTX1, NPTXR, NRCAM, NRGN, NRP1, NRP2, NSFL1C, NT5C3A, NT5E, NTF3, NTRK2, NTRK3, NUB1, NUDC, NUDCD3, NUDT16, NUDT2, NUDT5, NUMB, OAF, OBP2B, OGFR, OGN, OLFM2, OLR1, OMD, OMG, OPHN1, OTUD7B, OVCA2, OXCT1, OXT, P4HB, PADI4, PAGR1, PAK4, PAM, PARK7, PCBD1, PCBP2, PCDH17, PCDH9, PCOLCE, PCSK7, PCSK9, PDAP1, PDCD1LG2, PDCD5, PDE5A, PDGFA, PDGFB, PDGFD, PDGFRA, PDGFRB, PDIA4, PDLIM1, PDLIM5, PEAR1, PEBP1, PENK, PF4, PFDN2, PGD, PGLYRP1, PGLYRP2, PI3, PIGR, PKLR, PLA2G12A, PLA2G1B, PLA2G2A, PLA2G4A, PLA2G7, PLAU, PLAUR, PLG, PLPBP, PLXDC2, PLXNA4, PLXNB2, PMVK, PNLIP, PNLIPRP1, PNLIPRP2, PNP, POMC, POSTN, PPA2, PPBP, PPM1F, PPME1, PPP1CC, PPP1R14A, PPP1R1A, PPP1R2, PPP1R9B, PPP2R5A, PPP3R1, PPY, PRCP, PRDX1, PRDX3, PRDX6, PRG2, PRG3, PRKAR1A, PRL, PROC, PRSS2, PRSS22, PRSS27, PRSS8, PRTFDC1, PRTG, PRTN3, PSAPL1, PSIP1, PSMD9, PSME1, PSME2, PSMG3, PSPN, PTEN, PTGDS, PTGES2, PTGR1, PTH, PTN, PTPN1, PTPN11, PTPN6, PTRHD1, PUDP, PYY, PZP, QDPR, QPCT, RAB11FIP3, RABEP1, RABGAP1L, RAD23B, RANBP1, RARRES2, RBM17, RBM3, RBP4, RBP5, RBP7, RBPMS2, REG1A, REG1B, REG3A, REG3G, REG4, RELT, REN, RET, RETN, RGMA, RGMB, RGS10, RHOC, RIDA, RILP, RILPL1, RILPL2, RNASE1, RNASE3, RNASE4, RNASE6, RNASET2, RNF41, ROBO1, ROBO2, ROBO4, ROR1, RPE, RRAS, RRM2B, RSPO1, RSPO3, RTN4IP1, RTN4R, RWDD1, S100A12, S100A14, SAA4, SBDS, SCARA5, SCARF1, SCARF2, SCG3, SCGB3A1, SCGN, SCLY, SCPEP1, SDHB, SELE, SELL, SELP, SEMA4D, SEMA7A, SERPINA11, SERPINA12, SERPINA3, SERPINA4, SERPINA7, SERPINB8, SERPINB9, SERPIND1, SERPINE1, SERPINE2, SERPINF1, SERPINF2, SERPING1, SERPINH1, SEZ6L, SFRP1, SFRP4, SFTPD, SGSH, SGTA, SH2D1A, SH3BGRL2, SH3GLB2, SH3PXD2B, SHBG, SHMT1, SHMT2, SIAE, SIGLEC5, SIGLEC7, SIGLEC9, SIRPA, SIRPB1, SIRT2, SLAMF7, SLITRK1, SLITRK2, SLITRK5, SLITRK6, SLPI, SMAD1, SMAD2, SMAD3, SMAP1, SMNDC1, SMOC1, SMOC2, SMPD1, SMPDL3A, SMTN, SNAP29, SNCA, SNX5, SOD1, SOD3, SORCS1, SORD, SOST, SPARC, SPARCL1, SPART, SPAST, SPINK2, SPINK4, SPINK5, SPINK6, SPINK7, SPINT2, SPINT3, SPON1, SPON2, SPP1, SRC, SSNA1, ST13, STAMBP, STC1, STIP1, STK24, STK4, STX4, STX7, STX8, SUGT1, SULT1A1, SULT2A1, SWAP70, SYK, SYTL4, TAFA5, TALDO1, TARBP2, TBC1D13, TBCB, TBCC, TCL1A, TCN1, TCN2, TEK, TFF1, TFF2, TFF3, TFPI, TFPI2, TFRC, TGFB1, TGFBI, TGFBR3, TGM2, THBS2, THBS4, THOP1, THPO, THY1, TIA1, TIE1, TIMD4, TIMM10, TIMM8A, TIMP1, TIMP3, TIMP4, TINAGL1, TLR3, TMEM106A, TNC, TNFAIP6, TNFAIP8, TNFRSF11B, TNFRSF17, TNFRSF19, TNFRSF1A, TNFRSF1B, TNFRSF21, TNFRSF4, TNFRSF9, TNFSF12, TNFSF13B, TNFSF14, TNXB, TOMM20, TP53I3, TPD52L2, TPP1, TPPP3, TPSAB1, TREM2, TREML1, TREML2, TRIM40, TSSC4, TWF2, TXLNA, TXNDC5, TXNRD1, TYMP, TYW5, UBAC1, UBL4A, UBXN2B, UFD1, UNC45A, UNC5D, UROD, UROS, USO1, USP8, VASN, VASP, VCAM1, VEGFA, VEGFC, VEGFD, VIT, VNN2, VPS4B, VPS53, VSIG4, VSIR, VSTM1, VTA1, VWA1, VWC2, WARS1, WFDC1, WFDC2, WFIKKN1, WFIKKN2, WIF1, XG, YARS1, YES1, YJU2, YWHAQ, ZBP1
